Source: Rummagene, which extracts columns of genes from supplementary tables. Genes are given as human symbols even where the study used another organism, and not in the table's order.

Genes (263): ABCF1 ABCF2 ABHD14B ABLIM1 ACSL5 ACTBL2 ADAMTS6 ADAR AGO2 AHNAK AIMP2 AKAP8 AKAP8L ALDH1A3 ALYREF APCS ASPH ATAD3A ATP1A2 ATP5F1C ATP5F1D BAG4 BCLAF1 BIN3 BUB3 CALU CAND1 CASC3 CCDC50 CDC73 CDIPT CDK1 CFTR CHERP CHMP5 CKAP4 CLK1 CLK3 CNN2 COPB1 COPG1 CPSF1 CPSF4 CPSF6 CRIP1 CTSB CTSZ CTTN CTU1 CYC1 DDB1 DDX21 DNAJA1 DNAJA2 DNMBP DPM1 DRG1 DROSHA EFTUD2 EIF3H EIF3K EIF4E EIF4E2 EIF4G1 EIF5B EML5 EPB41L4B ERBIN ERLIN1 ESRP1 EXOC2 F5 FASN FECH FHL1 FHL2 FIP1L1 FMR1 FSTL3 FUBP3 GIGYF2 GLUL GNL3 GPC1 GPC4 GRSF1 GSN GSR GTF3C1 H1-10 HACD3 HBA1 HDLBP HLTF HNRNPC HNRNPDL HNRNPH2 HTRA1 IDH3B IGHMBP2 INTS3 IRS1 ITPRID2 KAT2A KBTBD3 KHSRP KLB KPNA2 KSR1 LARP4B LARS1 LBR LIG3 LYAR MAB21L2 MAP4K4 MAP7 MCM3 MCRIP1 MMS19 MRPL38 MRPS27 MYCBP NAP1L1 NASP NCBP1 NDE1 NDUFS8 NELFA NGDN NLRC5 NSF NSUN2 NT5DC2 OAT OR1L3 PCBP1 PCMT1 PDLIM5 PDLIM7 PGK2 PLAUR PLEKHG4B PLVAP PNN POLR2H PPHLN1 PPIB PPIL4 PPP1CA PPP1CC PPP1R10 PPP1R9B PPP3CB PRIM2 PRMT5 PRPF19 PRPF38B PRPF40A PSMA4 PSMC2 PSMC3 PSMC4 PSMD2 PTBP2 PUF60 RBM10 RBM17 RBM6 RBM7 RBMX RCN2 RER1 RFC2 RFC3 RFC5 RIC8A RIN2 RNGTT RO60 ROBO4 RPS15 RPS29 RRBP1 RUFY1 RUVBL1 S100A6 SAFB SDC4 SEC61A1 SEC61B SETX SF3A1 SF3B1 SF3B3 SFXN1 SGPL1 SHB SLBP SLC16A3 SLC25A10 SLC25A11 SLC39A7 SND1 SNRNP70 SNRPC SNRPD1 SNRPD3 SPINT2 SQSTM1 SRP9 SRRM1 SRRT SRSF12 SRSF4 SRSF5 SRSF7 SRSF8 SRSF9 SSR1 SSRP1 ST14 STK38 TAF15 TARS1 TCF20 TECR TES TK1 TMTC3 TNRC6B TRA2A TRA2B TRIM21 TRIM4 TRIM8 TRIP6 TTR TUBA1C TUBA4A TUBAL3 TUBB2A TVP23C TXNDC5 U2AF1L4 U2AF2 U2SURP UBTF UQCR10 UQCRC2 WDR33 WDR77 YBX3 ZBTB9 ZC3H12B ZC3HAV1 ZFAND1 ZFYVE21 ZNF24 ZNF598 ZNF609 ZRANB2 ZYX
Column: 41392_2025_2518_MOESM1_ESM.docx-3-Gene_names

Paper: PMC12741050
